Paper: PMC3886917
Source: Rummagene, which extracts columns of genes from supplementary tables. Genes are given as human symbols even where the study used another organism, and not in the table's order.

Column: 40247_2013_12_MOESM1_ESM.xls-Table_S1-Gene_Symbol
Caption: In total, 364 genes were differentially expressed between **1**  Additional file 1: Table S1: The 364 dysregulated genes in Caucasian patients after lung transplantation. (XLS 72 KB)
Genes (353): KIF2A, RDH11, KLRB1, SKIC3, GUF1, CEP85L, PPBP, PTGDR, ICE2, F13A1, SACS, STXBP4, NELL2, FFAR2, N4BP2L1, OTUD6B, BTLA, LGALS2, SOCS3, PARD3, PHF14, HINT1, RAB27B, CD86, GRAP2, SH2D1B, FCAR, MEF2C, MRPS33, SEC11C, LYRM7, MRPL41, MTERF4, TNFAIP6, JCHAIN, RPL11, TTC39B, CD180, CRISP3, NDUFB5, TLK1, TUBB1, CD79A, TRIT1, RCAN3, CD226, ZKSCAN8, TXK, SAV1, CD200R1, SMAD2, IKZF2, PGLYRP1, IL7R, SUCLG2, LRRN3, SELP, MOB1B, IBTK, ALPL, GUCY1B1, LRRC8B, MANSC1, PRKAR2B, ZNF649, SRSF3, VCL, SNX25, THEM4, HLA-DMB, TC2N, ESF1, TCF4, CEACAM6, CD9, EGR1, CD96, RPE, SATB1, RPAP3, NAMPT, G0S2, VPS13A, TGFBR3, SHPRH, FPR2, ZNF146, SLC26A8, MIS18BP1, DLG1, KIFAP3, MAP4K5, DYSF, TTC27, SLC4A7, ZNF121, MTURN, SMARCAD1, TRMT11, BET1, MGAM, MMRN1, KLRF1, CHD9, CA1, STRBP, CAMK2D, MRE11, B4GALT5, LY86, PGGT1B, CCR4, ABCE1, MMD, CLIC4, ENKUR, EGR2, TRIB1, WDR75, ZBTB35, PLK2, FCRL1, DOCK4, ZBED5, SAMD3, TMEM106B, UBE2F, STON2, SETDB2, SGK1, NRIP1, SPARC, RAP1GDS1, CRYZL1, DNAJC10, MFSD1, CCDC88A, KRT23, LTF, CLCN3, LUC7L3, DAB2, SLC18B1, RPS24, PRKACB, NDUFA5, TTC4, AKR1C3, MTR, PHTF2, GZMK, CAMK4, VPS50, THOC7, FCMR, VDAC3, SMU1, PCNX4, CXCL8, ANKRD22, TRMT13, SSX2IP, LRBA, ANXA3, DAAM1, ATP5MJ, FOS, TFPI, MEIS1, LCN2, TAS2R20, TCL1A, ABCA13, SLPI, ITGB5, NAP1L1, IL1B, PYHIN1, PREPL, ETFRF1, PTGS1, ZNF84, IL2RB, PARP15, FAM204A, TPMT, FMO5, F2R, MPO, GIMAP7, FTH1, ORMDL1, TTC14, KPNA5, PID1, MBNL2, SLAMF6, TNFAIP3, EIF3E, NFKBIA, LDHB, RALGPS2, JAM3, AASDH, DNAJC8, FGFBP2, ARHGAP18, GP1BA, CAPN7, NRGN, SRP72, TASP1, GIMAP2, PTK2, PLEKHA1, SCFD2, KLF4, SDAD1, BMP6, ADM, DENND4C, CTTN, SRFBP1, TMEM161B, ZNF718, DUSP1, DGAT2, POLK, ATR, CEACAM8, AREG, NEXN, LIMK2, GNG11, CEACAM1, SCRN1, GFI1B, AKT3, RGS18, PLOD2, ANP32B, MS4A2, KREMEN1, FAM135A, PROK2, ARLN, ASF1A, ZNHIT6, IFT25, RPL15, EREG, SH3BGRL2, IL1R2, MRPS10, CA2, CD177, ABCC3, GUCY1A1, FGD6, INPP4B, PI3, ITGB3, SMAD5, ZFP3, LYPLAL1, TSPAN3, ZNF83, ALDH1A1, PROS1, ITPRIP, BANK1, GPR84, PPIA, ZFAND1, FCRL2, ST6GAL1, IFI44L, TSPAN33, ANAPC10, AKAP19, RWDD4, COMMD10, CMPK1, TGFBI, IER2, TMEFF1, GZMA, CEP128, BDP1, ITGB3BP, DNAJC24, ARG1, RTN1, PIGK, KCNJ15, CCNC, FOSB, NUP43, ATG4C, ZC2HC1A, RMP64, CPVL, NCKAP1, KTN1, CPED1, MMP9, EVI5, LRPPRC, MFAP3L, P2RY12, LGALSL, HEMK2, ACVR2A, PDE5A, PPP1R15A, GNLY, SERPINB10, MRPS14, CD1C, LTBP1, NFIL3, TREML1, ARHGAP21, ZNF600, OLR1, ZNF480, CD84, HMGN3, PDE3A, ITGA2B, CASD1, PTGS2, TRIP11, ICAM1, BPI, MMP8, ADGRG3, OLFM4, ZNF141, EXOSC8, PFKFB3, DYNLL1, FTL, FUT8, RDX, CBR4, PDZK1IP1, FCRL3, XKR6, TCN1, BRWD1, ABRACL, PPWD1

Column: 40247_2013_12_MOESM1_ESM.xls-Table_S1-Gene_Symbol
Genes (353): LYRM7, ZNHIT6, NELL2, LRRC8B, ZNF480, IKZF2, RCAN3, DAB2, CD200R1, ZKSCAN8, PARD3, BTLA, PTGDR, GPR84, VDAC3, OLFM4, IL1R2, JAM3, ANAPC10, TRMT11, SAMD3, LY86, RAB27B, PLK2, STXBP4, TTC4, MTR, TCL1A, FOSB, AASDH, LDHB, TMEM161B, MMP9, RPL15, DENND4C, LCN2, CA1, CPVL, SLC26A8, ZNF600, TTC27, RDH11, NAP1L1, CD1C, TREML1, RAP1GDS1, EXOSC8, SHPRH, MRPS10, ZNF649, RALGPS2, DNAJC24, IL2RB, PPWD1, KIF2A, JCHAIN, DYSF, HLA-DMB, MFAP3L, RWDD4, ATG4C, CD84, FAM135A, LTF, PPBP, ZNF146, GUCY1A1, HINT1, FUT8, IBTK, ZNF84, SDAD1, TPMT, TLK1, PFKFB3, SRSF3, ATR, MRE11, MANSC1, ZFP3, CTTN, WDR75, ZNF141, FGFBP2, PDE3A, AKT3, EVI5, KPNA5, FTH1, RDX, CEACAM8, CBR4, MMRN1, SAV1, NCKAP1, F2R, CEACAM6, GIMAP7, CEP85L, ARG1, ITGB3, GZMK, TUBB1, CA2, VCL, RPL11, ORMDL1, LRPPRC, LRRN3, TRIP11, CAMK4, FCRL2, TRMT13, KRT23, NFKBIA, LRBA, SRP72, STON2, GUF1, IFT25, SLAMF6, IL7R, TAS2R20, SSX2IP, TSPAN33, SACS, TRIB1, PGGT1B, LIMK2, TNFAIP3, CD86, SERPINB10, FCAR, SATB1, RPAP3, FMO5, OTUD6B, DNAJC10, KCNJ15, ADM, EGR1, ARHGAP21, ETFRF1, THEM4, GUCY1B1, CRYZL1, MEIS1, SMAD5, MAP4K5, FPR2, SH2D1B, GP1BA, BPI, PTK2, PREPL, GZMA, CD226, PROK2, THOC7, CEACAM1, PI3, ZFAND1, POLK, PIGK, BANK1, ABCE1, BDP1, SLPI, PARP15, ENKUR, GIMAP2, NFIL3, SRFBP1, TCN1, PLOD2, ZNF718, ITGB3BP, ESF1, AKAP19, LGALS2, ABCC3, ADGRG3, P2RY12, RTN1, FOS, PPP1R15A, CEP128, SUCLG2, NAMPT, FCRL3, CAMK2D, PTGS1, SCRN1, PDE5A, ANKRD22, TTC14, RPE, PYHIN1, NEXN, CD180, TNFAIP6, NRIP1, GNG11, EREG, FFAR2, ABCA13, BRWD1, STRBP, DOCK4, CLCN3, HMGN3, SNX25, LGALSL, MRPL41, DUSP1, PLEKHA1, PROS1, N4BP2L1, NUP43, SMU1, FCMR, DNAJC8, IER2, ASF1A, PRKACB, RPS24, MMD, TSPAN3, CPED1, ALPL, ANP32B, CAPN7, PRKAR2B, SETDB2, TMEM106B, SLC18B1, MTURN, ICAM1, ARHGAP18, ST6GAL1, OLR1, HEMK2, TCF4, ZBED5, ABRACL, ITPRIP, CD9, PHF14, CHD9, ITGB5, INPP4B, CD79A, SH3BGRL2, ANXA3, ICE2, CLIC4, SKIC3, MGAM, CD96, SGK1, LUC7L3, LYPLAL1, VPS13A, PDZK1IP1, G0S2, TC2N, XKR6, PGLYRP1, RMP64, SOCS3, MRPS14, KREMEN1, SCFD2, CCNC, VPS50, TXK, CCDC88A, MEF2C, IFI44L, KLRB1, CMPK1, DGAT2, GFI1B, PHTF2, BET1, EGR2, SMARCAD1, CRISP3, MTERF4, DAAM1, MS4A2, CASD1, FTL, F13A1, ITGA2B, ACVR2A, GNLY, KLF4, MMP8, KIFAP3, NDUFB5, TRIT1, MRPS33, BMP6, PPIA, AREG, ZC2HC1A, SLC4A7, ALDH1A1, SEC11C, TMEFF1, MPO, TASP1, PTGS2, PID1, FCRL1, TGFBI, SPARC, LTBP1, FGD6, SMAD2, TGFBR3, MIS18BP1, MOB1B, GRAP2, KLRF1, AKR1C3, EIF3E, MFSD1, CCR4, DYNLL1, ZNF83, FAM204A, ATP5MJ, UBE2F, IL1B, PCNX4, CD177, B4GALT5, KTN1, NRGN, TTC39B, MBNL2, CXCL8, TFPI, ARLN, DLG1, ZNF121, COMMD10, RGS18, ZBTB35, SELP, NDUFA5
